Source: Rummagene, which extracts columns of genes from supplementary tables. Genes are given as human symbols even where the study used another organism, and not in the table's order.

Genes (15): RETN, CCL3, CCL4, LCN2, SULF2, FGL2, GZMB, THBS1, CXCL8, LTF, MMP8, ORM1, ELANE, HSPA1B, IL1A
Column: v1.xml-Table_1-Gene_symbol

Paper: PMC3033193
